Gene lists read by software from the paper's tables and supplementary files (Rummagene). Names were converted to human gene symbols, whatever the organism studied; row order is not kept.

Genes (9): ATF4, BCL2, BCL2L1, CEBPA, DDIT3, GAPDH, HSP90B1, HSPA5, MCL1
Column: 13046_2024_2975_MOESM1_ESM.docx-1-Gene

Paper: PMC10936103
